Paper: PMC9580456
Gene lists read by software from the paper's tables and supplementary files (Rummagene). Names were converted to human gene symbols, whatever the organism studied; row order is not kept.

Column: 41598_2022_21474_MOESM8_ESM.xlsx-genes-CCL5
Caption: for DESeq2, see Table 6 (full list of drug repositioning is available in Data **S8**)  Supplementary Information 8
Genes (681): ABCA1 ABCA10 ABCA5 ABCG1 ABI3BP ABLIM3 ABRAXAS1 ACAD11 ACHE ADAM17 ADGRE2 ADM2 ADORA2A ADPRM ADTRP AGBL2 AGTPBP1 AHNAK AKNA AKT3 ALDH1A3 ALDH1L2 ALOXE3 AMPD3 AMY2B ANK2 ANKRD1 ANKRD22 ANKRD24 ANKRD31 ANKRD7 ANO9 ANTXR2 ANXA3 AOX1 APBB2 APLF APOL6 ARHGEF6 ARRDC4 ARSG ASS1 ATF3 ATP2A3 ATP6V1C2 AXL AZIN1 AZU1 B3GNT5 B4GALNT2 BCAT1 BCL2A1 BEAN1 BEST1 BEX2 BEX4 BHLHE41 BIRC3 BLTP3A BMAL2 BMF BMPER BNC2 BTBD8 BTF3L4 C12orf60 C14orf93 C1QTNF1 C1R C1S C3 C9orf72 CA13 CA8 CAMLG CAPRIN2 CARF CARS1 CASP4 CATSPER1 CCBE1 CCDC146 CCDC170 CCDC191 CCL2 CCL20 CCN4 CCNB1IP1 CCPG1 CD22 CD274 CD47 CD55 CD68 CD8A CDCP1 CDH11 CDH3 CDH4 CDKL2 CDKN1C CDS1 CEBPG CFAP58 CFB CGB7 CHAC1 CHRFAM7A CHRNA9 CHRNB1 CHRNB4 CHST1 CHST11 CLDN1 CLDN12 CLDN4 CLEC2D CLEC4E CLGN CLIC4 CLMP CNIH3 COL12A1 COL22A1 COL5A1 COL8A2 CORO2B COX6B2 COXFA4L2 COXFA4L3 CPAMD8 CPEB1 CPM CPQ CREB5 CREBRF CRMP1 CRTAC1 CRYAB CSF2 CSF2RA CSF3 CSGALNACT2 CTSO CTSS CUX2 CX3CL1 CXCL1 CXCL3 CXCL5 CXCL8 CYP1A1 CYP1B1 CYP4V2 CYS1 DAAM1 DACT1 DAW1 DDIT3 DDX10 DDX60 DDX60L DLC1 DLG3 DLG4 DMKN DNAH17 DNAH5 DNAJB9 DORIP1 DPH5 DPYD DRAM1 DRAM2 DSC2 DUOX2 DUS4L DUSP1 DUSP5 EBI3 ECM2 EFCAB13 EFEMP1 EFNA5 EFNB3 EIF1 EIF4E3 ELK4 ELOVL7 ERAP1 EREG ERN1 ERO1B ETS1 EXPH5 F2RL1 FAAH2 FAM131B FAM221A FAM228B FAM234B FAM241A FAM24B FAT4 FBXO32 FEZ1 FEZ2 FGD4 FGD6 FGF2 FHIT FHL1 FILIP1L FLNB FLT3LG FOSB FOSL1 FOXL1 FOXO1 FRMD6 FSTL1 FUT1 FYN GAB3 GADD45B GALNT12 GATA6 GBP1 GBP2 GBP3 GBP4 GCNT4 GDPD1 GFPT1 GFPT2 GIPR GJA1 GK GLIPR1 GOLGA8B GOLT1A GPC6 GPR160 GPR179 GPT2 GREM1 GSAP GSTO2 GTPBP10 H1-0 HBEGF HEG1 HES7 HFM1 HHIP HIVEP1 HLA-B HMGA2 HOMER2 HORMAD1 HOXB9 HRH1 HSD11B1 HSPA13 HSPB6 HSPBAP1 ICA1 ICAM1 IER3 IFFO1 IFI16 IFIH1 IFNGR1 IFRD1 IGF2BP2 IGFN1 IGIP IL11 IL15 IL15RA IL17RD IL1A IL1B IL1RAP IL20RB IL23A IL31RA IL32 IL3RA IL6 INHBA INHBE INSYN2B INTS6L IRAK2 IRF4 ISM2 ITGA3 ITGA4 ITGA5 ITGAV ITGAX JAK3 JMY KCNH1 KCNQ3 KCNT2 KCTD16 KCTD19 KDM5B KDM7A KDSR KIAA0319 KIAA1549L KIF1A KIF21B KIF5C KLF11 KLF2 KLF6 KLF7 KLF9 KLHL24 L1CAM L3MBTL4 LACC1 LAMA4 LAMB3 LAMC2 LAMP3 LAT2 LBP LCE3D LCP1 LDAF1 LIMCH1 LONRF1 LPXN LRIG1 LRMDA LRRC32 LRRC8C LTB LTBP2 LYPLAL1 LYRM9 LYST MAFF MAGI2 MAN2A1 MAP1B MAP1LC3B MAP2 MARCHF10 MARCHF3 MARCHF4 MBNL2 MBP MCTP1 MEIOB METRNL MINDY2 MMP1 MMP10 MMP25 MMP9 MOSPD1 MOXD1 MT2A MTHFD2 MXD1 MYPN MYZAP N4BP2 N4BP2L1 N4BP3 NABP1 NALCN NAP1L1 NATD1 NAV3 NCF2 NCOA7 NEBL NEDD4 NFASC NFE2L3 NFIL3 NGEF NIPAL1 NIPAL4 NKX3-1 NLRP1 NMRK1 NOS1 NPHP3 NPHS1 NR1D2 NRIP3 NSUN7 NT5E NTN4 NUPR1 OCLN OGFRL1 OGT OLR1 OPTN OSMR OXTR PAG1 PALM2AKAP2 PAQR8 PARP11 PARP8 PCDH1 PDE5A PDE9A PDGFA PDGFC PDP1 PDZK1IP1 PEAR1 PELI2 PHF11 PHGDH PHLDA1 PHLDB2 PHOSPHO2 PI3 PJVK PLA2G4C PLAC1 PLAG1 PLAU PLAUR PLD1 PLEK2 PLEKHG1 PLTP PMAIP1 PODXL POLI PPEF1 PPFIBP1 PPIL6 PPM1E PPM1K PPP1R15A PPP1R1C PRDM8 PRG4 PRKAG2 PRKCE PRKCH PRKG2 PRPH PRSS12 PRTG PRTN3 PSG4 PTAFR PTGES3L PTK6 PTPRE PTPRH PTPRN2 PTPRO PTX3 PUS10 PXDN PYROXD1 RAB39B RAET1E RAG1 RAI14 RAP1GAP2 RASD2 RASGRF2 RASGRP1 RASGRP2 RBKS RBM43 RBMS3 RELB REPS2 RFESD RFX3 RGS17 RGS9 RHBDL2 RHCG RIOK3 RND3 RNF125 RNF182 RORA ROS1 RPS6KA2 RRAGC RRAGD RSL24D1 RSPH9 RUNX2 SAA1 SAA2 SACS SALL4 SAMD4A SAMD9L SAT1 SAXO5 SCG5 SCN4A SDC4 SDR16C5 SEL1L3 SEMA7A SENP7 SEPSECS SERPINA3 SERPINB3 SERPINB4 SERPINB7 SERPINB8 SERPINE2 SERTAD2 SESN2 SETDB2 SH3KBP1 SHC2 SINHCAF SLC16A4 SLC16A7 SLC16A9 SLC22A15 SLC24A4 SLC25A27 SLC25A36 SLC25A37 SLC38A1 SLC43A1 SLC43A3 SLC4A7 SLC5A5 SLC6A15 SLC7A11 SLC8A1 SLC9A9 SLFN5 SMURF2 SNAI2 SNAP91 SNTB1 SNX16 SOCS3 SOD2 SORCS2 SPAG4 SPATA6L SPINT1 SPIRE1 SPMAP2 SPMIP4 SPOCD1 SPX SQOR SRGN SRSF12 SSPN ST6GALNAC3 STAT4 STC2 STK31 STK32A STON1 STPG1 STX11 SUPT3H SWT1 SYCP2L SYNGR3 SYT1 SYT9 SYTL2 SYTL3 TAS2R5 TCEA1 TCIM TCP11L2 TFPI TGFA THAP6 TIMM9 TIPARP TIPE3 TM6SF1 TMEM140 TMEM154 TMEM156 TMEM163 TMEM167B TMEM168 TMEM178A TMEM67 TMEM74B TMEM87B TMEM8B TMOD2 TMX3 TNFAIP3 TNFRSF10B TNFRSF1B TNFRSF9 TNIP3 TOX TPRG1 TRABD2B TRAF1 TREM1 TRIB3 TRIM2 TRIM36 TRIQK TRPC1 TRPV3 TSC22D3 TSPAN2 TSPAN31 TTC39B TUBE1 TUFT1 UGCG ULBP1 UNC5B USP44 USP53 VAV1 VDR VLDLR VNN1 VRK2 VSTM1 VWDE VXN XDH XPOT YPEL5 ZC3H12C ZC3H6 ZCCHC7 ZDBF2 ZEB2 ZFAND1 ZFP28 ZFP90 ZKSCAN1 ZMAT1 ZMYM5 ZMYND12 ZNF14 ZNF146 ZNF185 ZNF197 ZNF25 ZNF277 ZNF280C ZNF311 ZNF385C ZNF404 ZNF426 ZNF449 ZNF525 ZNF558 ZNF572 ZNF585A ZNF616 ZNF674 ZNF697 ZNF711 ZNF805
